Paper: PMC12769668 (part 1 of 5)
Gene lists read by software from the paper's tables and supplementary files (Rummagene). Names were converted to human gene symbols, whatever the organism studied; row order is not kept.

Column: 41467_2025_66625_MOESM4_ESM.xlsx-Fig_1E_DEGs_MICE3h-Supplementary_data_for_Figure_1_Genes_significantly_regulated_at_3h_following_moderate-intensity_continuous_exercise_MICE
Genes (1410): AAK1, ABCA5, ABCA6, ABCA8, ABCA9, ABCC10, ABHD17B, ABHD2, ABHD4, ABI3, ABLIM3, ABRA, ACE, ACER3, ACKR3, ACSL3, ACTA2, ACTB, ACTG1, ACTN1, ACTN4, ACVRL1, ADAM15, ADAM8, ADAMTS1, ADAMTS4, ADAMTS9, ADCYAP1R1, ADD3, ADGRA2, ADGRG1, ADH1B, ADH1C, ADM, ADRA2B, ADRA2C, ADRB2, AEBP2, AFAP1, AFAP1L2, AFF4, AFTPH, AGAP1, AGAP2, AGK, AGO1, AGO2, AHSA1, AJUBA, AK4, AKAP10, AKAP12, AKAP8L, AKIRIN1, ALG2, ALKBH1, ALPK3, ALPL, ALX3, AMD1, AMOTL2, ANG, ANGPTL2, ANGPTL4, ANKFY1, ANKMY1, ANKRA2, ANKRD1, ANKRD17, ANKRD29, ANKRD34A, ANKRD37, ANKRD52, ANKS6, ANO2, ANXA3, AP1AR, APBB2, APBB3, APCDD1L, APEX1, APLN, APOL4, APOL6, APOLD1, APPBP2, APPL2, AQP3, ARAP1, ARAP2, ARF4, ARHGAP19, ARHGAP23, ARHGAP25, ARHGAP28, ARHGAP31, ARHGAP9, ARHGEF10, ARHGEF17, ARHGEF18, ARHGEF3, ARHGEF40, ARID2, ARID4B, ARID5B, ARL13B, ARL5B, ARMCX1, ARPC5, ARRB1, ARRDC2, ARRDC3, ARSK, ARX, ASB1, ASB7, ATAD2B, ATAT1, ATF3, ATOH8, ATOSA, ATP1B2, ATP1B3, ATP2B4, ATP6V0B, ATP6V1C1, ATXN7L1, AVPI1, AXIN2, B3GALNT1, B3GAT3, B4GALT1, BACH1, BAHCC1, BAZ1A, BCAR3, BCL2L1, BCL3, BCORL1, BHLHE40, BHLHE41, BICRA, BICRAL, BIRC2, BIRC3, BMF, BMP5, BMPR2, BNIP1, BRAF, BRD3, BTG1, BTG2, BTG3, BTN3A1, BTN3A2, BTN3A3, C11orf96, C14orf119, C14orf93, C1QC, C1QTNF3, C1QTNF9, C1orf162, C1orf35, C2CD4B, C2CD4C, C5AR1, C6orf141, C8G, C9orf72, CA4, CAD, CALCRL, CAMK1D, CAMSAP2, CAPN7, CARD10, CARD8, CASKIN2, CASP10, CASP4, CASTOR1, CBARP, CCDC117, CCDC191, CCDC71, CCDC71L, CCDC85A, CCDC88C, CCL2, CCN2, CCNL1, CCNL2, CCNT1, CCRL2, CCSAP, CD14, CD34, CD55, CD58, CD9, CDC42EP1, CDC42EP4, CDC42EP5, CDC42SE1, CDH6, CDK13, CDK14, CDK17, CDK2, CDKN1A, CDR2L, CDYL, CDYL2, CEACAM1, CEBPA, CEBPB, CEBPD, CEBPZ, CEMIP2, CENPC, CES3, CFAP418, CHAC1, CHD1, CHD6, CHD7, CHD8, CHMP1B, CHMP2B, CHORDC1, CHST15, CHSY1, CHSY3, CIART, CIDEB, CIRBP, CISH, CITED2, CKS2, CLCN6, CLDN12, CLDN9, CLDND1, CLEC14A, CLEC2D, CLIC1, CLIC2, CLIC4, CLK3, CMTM3, CNKSR3, CNN1, CNN2, CNN3, CNOT3, CNTRL, COA7, COLEC12, COMMD5, COPS7B, CORO1C, COTL1, CPEB4, CPNE8, CREB3L1, CREB5, CREBRF, CREM, CRISPLD2, CRK, CRY1, CRYBG1, CRYZL1, CSF1, CSF1R, CSF2RB, CSF3R, CSPP1, CSRNP1, CSRP1, CSRP2, CTBP2, CTCF, CTSO, CTTNBP2NL, CUX1, CX3CL1, CX3CR1, CXCL2, CYB561, CYGB, CYREN, CYSTM1, CYTH1, DAB2, DACH1, DACT1, DAG1, DBN1, DBP, DCBLD1, DCLRE1B, DCUN1D3, DDAH2, DDX27, DDX3Y, DDX5, DDX55, DENND10, DENND2C, DENND6A, DEPP1, DGCR2, DGKE, DHX15, DIPK1B, DIXDC1, DLL4, DNAJA1, DNAJB4, DNAJB9, DNAJC27, DNAJC3, DNAJC5, DNHD1, DOC2B, DOCK9, DOLPP1, DORIP1, DPH7, DSG2, DTNBP1, DUSP10, DUSP16, DUSP2, DUSP5, DUSP8, DVL2, DYNLL1, DYRK1A, DYRK2, DYRK3, E2F3, EBF1, EBF2, EBF3, EDNRB, EFCC1, EFHD2, EFNB1, EFNB2, EFS, EGR1, EGR3, EHMT2, EIF2AK3, EIF4A3, EIF4E, EIF5, ELF4, ELFN1, ELL2, ELOVL5, EML4, EMP1, ENG, ENPP2, EOLA1, EPB41L1, EPB41L4A, EPC1, EPHA3, EPHB4, EPSTI1, ERCC3, ERFE, ERMAP, ERMARD, ERRFI1, ESAM, ESCO1, ESF1, ESR1, ESYT2, ETS2, EVA1C, EVC, EXD2, EXOSC10, EXOSC3, EXT1, EZH2, FAABTP, FAM107B, FAM110B, FAM111A, FAM124B, FAM13C, FAM181A, FAM193B, FAM241A, FAM43A, FAM8A1, FAXDC2, FBXL20, FBXO34, FBXO38, FBXO42, FBXO9, FBXW8, FCGR3B, FCN1, FCN3, FEM1C, FERMT2, FES, FGD5, FGF1, FGR, FHL2, FIGN, FKBP5, FKBP7, FKBP9, FLCN, FLNA, FLNB, FLT1, FMO2, FOS, FOSL2, FOXO1, FOXS1, FPR1, FSTL3, FUBP1, FZD5, G3BP2, GAB1, GABARAPL1, GABPB2, GABRE, GADD45A, GADD45B, GALNT15, GARRE1, GAS2, GASK1B, GATAD2A, GBP4, GCH1, GEM, GEN1, GFPT2, GIMAP5, GJA1, GJA5, GJC1, GLA, GLCCI1, GLIS2, GLUL, GNA13, GNB1L, GNG11, GNPDA1, GNRH1, GOLGA1, GOLGA7, GOLPH3, GPAT3, GPAT4, GPER1, GPR107, GPR137C, GPR179, GPR4, GPRIN3, GPSM1, GPX7, GPX8, GSDME, GTF2B, GTF2H1, GTF2H2C, GTF2IRD1, GTPBP1, GUCY1A1, GZF1, H6PD, HAPLN3, HAPSTR1, HCFC1, HCK, HDAC7, HDAC9, HEATR6, HECTD2, HECW2, HELZ2, HES4, HEY1, HEY2, HIC2, HID1, HIF1A, HIF3A, HIVEP1, HK2, HLA-DMB, HLCS, HMCN1, HMG20A, HMGCLL1, HMOX1, HNRNPA3, HNRNPH1, HNRNPH3, HNRNPU, HOGA1, HOMER1, HOXC6, HPS3, HPS4, HPS6, HRH1, HSD11B2, HSD17B11, HSD17B7, HSP90AA1, HSPA1A, HSPA1B, HSPBAP1, HSPD1, HSPE1, HSPH1, HYAL2, HYCC2, ICAM1, IDI1, IER2, IER3, IER5L, IFI16, IFI44, IFI44L, IFITM2, IFITM3, IFNLR1, IFRD1, IL15RA, IL16, IL17RD, IL1R1, IL3RA, IL4R, IL6R, INPP5D, INSIG1, INTS14, INTS6, IQCC, IQCJ-SCHIP1, IQSEC3, IRF1, IRF2BP2, IRF2BPL, IRS2, ISG20, ISM1, IST1, ITGA5, ITGAX, ITGB3, ITGB4, ITPRIP, JAK3, JARID2, JCAD, JMJD1C, JMJD6, JMY, JOSD1, JRKL, JUNB, KBTBD8, KCNA2, KCNA5, KCNJ11, KCNMB4, KCNQ4, KCTD11, KCTD15, KCTD20, KDM3B, KDM4A, KDM8, KDR, KHDC4, KIAA0040, KIF21A, KIFC3, KIT, KITLG, KLF10, KLF11, KLF15, KLF3, KLF4, KLF6, KLF9, KLHL15, KLHL17, KLHL21, KLHL26, KLHL3, KLHL36, KPNA2, L3MBTL1, LAMA3, LAMA5, LARP1B, LARP4, LATS2, LBX1, LCN10, LCP2, LDLR, LEMD3, LEPROT, LHFPL6, LHX6, LILRB3, LIMD2, LIMK2, LINGO4, LIPT2, LITAF, LLGL2, LMAN2L, LMNB1, LNX1, LONRF3, LOXL1, LPAR1, LPIN3, LRIF1, LRP1, LRP2BP, LRRC17, LRRC32, LRRC45, LRRC52, LRRC58, LRRC8A, LRRN2, LTBP1, LURAP1L, LUZP1, LXN, LYSET, LYZ, MAFF, MAFK, MALL, MAMDC2, MAML2, MAN1A2, MAN2A1, MANBA, MAP3K14, MAP3K2, MAP3K6, MAP4K3, MAPK3, MAPKBP1, MARCHF8, MARCKS, MARCKSL1, MARF1, MARVELD1, MASP2, MAT2A, MAX, MBD6, MCAM, MCL1, MDN1, MED17, MED23, MED26, MED28, MEDAG, MEOX1, MEOX2, METRNL, MFNG, MFSD6, MGAT4A, MICAL2, MIDEAS, MIEF1, MIER2, MINK1, MKLN1, MKNK2, MKRN2, MLKL, MMD, MMP25, MMP28, MMRN2, MNDA, MNT, MPLKIP, MPZL2, MRC1, MRI1, MRPL50, MRTFB, MSN, MSX1, MT1A, MT1M, MT1X, MT2A, MTA2, MTCH1, MTHFSD, MTMR4, MTRFR, MTSS1, MVB12A, MXD1, MXD4, MYADM, MYC, MYD88, MYF6, MYH10, MYH9, MYO10, MYO18A, MYO1E, MYO1F, MYO5C, MYO9B, MYOG, NABP1, NAP1L5, NBL1, NBPF12, NCAPD2, NCF1, NCF2, NCK1, NCOA3, NDEL1, NDRG1, NDST1, NECTIN2, NET1, NEU1, NFAT5, NFATC2, NFE2L2, NFIL3, NFKBIA, NFKBIE, NFKBIZ, NFYA, NGDN, NGFR, NIPBL, NKG7, NLK, NLRP1, NNAT, NOCT, NOS2, NOS3, NOTCH3, NOVA1, NPAT, NPR1, NPTX2, NR1D1, NR4A1, NR4A2, NR4A3, NRDE2, NRIP1, NRIP2, NRN1, NSUN3, NUAK2, NUFIP2, NXPH3, OAF, ODF2, OGT, OLFML1, ORAI2, ORC2, OSGIN1, OTULIN, P2RX4, P3H1, P4HA2, PAPOLA, PAQR7, PATL1, PAWR, PAX7, PCDH18, PCDH19, PCNT, PCYOX1L, PDE10A, PDE1A, PDE4B, PDE4D, PDE7A, PDE7B, PDE8A, PDE9A, PDGFA, PDGFRB, PDK4, PDLIM4, PDP1, PDPN, PDZD8, PEAR1, PEDS1, PEF1, PELI1, PER3, PFKFB2, PFKFB3, PGBD2, PGM2, PGS1, PHC2, PHF12, PHF13, PHLDA1, PICALM, PIK3C2B, PIK3R2, PIK3R3, PIM1, PIM3, PINX1, PIP4P1, PIP5K1C, PITPNA, PITPNB, PITPNC1, PKD1L1, PKN3, PLAGL2, PLAU, PLAUR, PLCL2, PLD2, PLEKHA1, PLEKHB2, PLEKHF2, PLEKHG1, PLEKHG2, PLEKHH3, PLEKHM3, PLEKHO2, PLLP, PLSCR1, PLXNA2, PLXNC1, PLXND1, PMP22, PMS2, PNP, PNRC1, POC5, PODXL, POLR1C, POLR2A, POR, PPARGC1A, PPL, PPM1D, PPM1H, PPP1R12C, PPP1R13B, PPP1R13L, PPP1R14A, PPP1R15A, PPP1R16B, PPP1R27, PPP1R3C, PPP1R3D, PPP1R3E, PPP2R1B, PPP2R5A, PPP4R2, PRAG1, PRDM1, PRDM11, PRDM2, PREX2, PRKAG2, PRKCE, PRMT2IP, PRMT6, PROB1, PRPF3, PRPF38B, PRR12, PRRG3, PTCH2, PTGDR2, PTGER4, PTGIR, PTMA, PTPN12, PTPN14, PTPRA, PTPRD, PTPRE, PTPRJ, PTPRN2, PTTG1IP, PUS3, PWWP2B, PXDC1, PYCR1, PYGO1, QRICH1, QRICH2, RAB20, RAB28, RAB31, RAB3D, RAB9A, RAMP3, RANBP2, RAP1B, RAPGEF3, RAPGEF5, RARA, RASGEF1B, RASIP1, RASSF5, RASSF9, RBBP4, RBBP6, RBM12, RBM12B, RBM23, RBM33, RBM39, RBM4, RBPMS, RBSN, RCAN1, RCC2, RECK, REEP2, REL, RELL1, RELT, REM1, RERE, RERG, RFC5, RFK, RFX2, RFX7, RGL1, RGS16, RGS2, RHBDF2, RHEB, RHOB, RHOC, RIC1, RINL, RIT1, RLF, RLIM, RNASE1, RND3, RNF103, RNF114, RNF122, RNF144A, RNF19A, RNF213, RNMT, RNPEP, ROCK1, RRAGC, RRS1, RTN4RL2, RTTN, RUNX1T1, RUSF1, RYBP, S100A8, S100A9, S100PBP, S1PR1, S1PR3, SALL2, SAP30BP, SASH1, SAT1, SBNO2, SCML1, SCRN1, SDC4, SDCBP, SEC14L1, SEC24A, SEC61B, SECTM1, SELL, SEMA3F, SEMA3G, SEMA5A, SEMA6A, SEMA6B, SEMA6D, SEMA7A, SEPHS2, SEPSECS, SERPINA1, SERPINB1, SERPINB8, SERPINB9, SERPINF2, SERPINH1, SERTAD1, SERTAD3, SETD1B, SETDB1, SETDB2, SF3A3, SFPQ, SFXN5, SGK1, SGPL1, SH2B3, SH3BGRL2, SH3BP2, SH3BP5L, SH3TC1, SH3TC2, SHE, SHF, SIAH1, SIAH2, SIK1, SIK2, SIMC1, SINHCAF, SIPA1L3, SIRT1, SLC11A1, SLC11A2, SLC12A2, SLC16A6, SLC18B1, SLC19A2, SLC1A1, SLC1A5, SLC1A7, SLC20A1, SLC20A2, SLC22A5, SLC23A2, SLC25A18, SLC25A22, SLC25A33, SLC2A10, SLC2A3, SLC30A1, SLC35B4, SLC38A1, SLC38A4, SLC39A14, SLC46A1, SLC4A5, SLC61A1, SLC66A2, SLC6A1, SLC6A8, SLC6A9, SLC71A1, SLC7A5, SLC7A8, SLC9A8, SLC9A9, SLC9B2, SLCO2A1, SLCO2B1, SLCO4A1, SLFN11, SLX4IP, SMAD3, SMAD6, SMAGP, SMARCAL1, SMARCC2, SMARCD1, SMARCD2, SMG1, SMIM10L2A, SMIM10L2B, SMIM14, SMNDC1, SMO, SMPDL3A, SMURF2, SMYD4, SNAI2, SNAP23, SNN, SNX16, SNX29, SOCS1, SOCS3, SOCS5, SOCS7, SOX4, SP2, SPART, SPEGNB, SPEN, SPHK1, SPNS2, SPSB1, SPSB2, SPTAN1, SPTSSA, SRCAP, SRGAP2B, SRGAP2C, SRGN, SRSF1, SRSF10, SRSF3, SRSF7, SSH2, ST3GAL1, ST3GAL5, ST6GAL1, ST6GALNAC3, ST8SIA4, STAC, STARD4, STARD9, STC1, STC2, STEAP4, STIMATE, STIP1, STK35, STK38L, STOM, STUM, STX11, STX12, STXBP1, STXBP6, SULT1C4, SUSD6, SYDE1, SYNJ2, SYNPO2L, TAF8, TAGLN, TAGLN2, TANGO2, TAOK2, TAP1, TARBP1, TBC1D2B, TBC1D9, TBX2, TBX3, TCEAL9, TCF15, TCF4, TCIM, TEAD3, TEF, TEK, TES, TESK2, TFAP4, TGFB1, TGFB1I1, TGIF1, THAP5, THBD, THBS1, THRB, TINAGL1, TIPE1, TIRAP, TLCD3A, TLE3, TLR4, TLR5, TLR9, TM4SF1, TMC6, TMEM100, TMEM121B, TMEM131L, TMEM140, TMEM14A, TMEM164, TMEM165, TMEM204, TMEM209, TMEM254, TMEM33, TMEM98, TNFAIP1, TNFAIP3, TNFRSF10A, TNFRSF10B, TNFRSF10D, TNFRSF14, TNFRSF1B, TNFRSF21, TNFRSF4, TNFSF10, TNRC18, TNRC6B, TOP1, TOR3A, TP53INP1, TP53INP2, TPM4, TPP1, TRAF2, TRANK1, TRERF1, TRIB1, TRIL, TRIM2, TRIM56, TRIM63, TRIP6, TRMT5, TSC22D1, TSC22D2, TTPAL, TTYH3, TUBA1A, TUBB6, TUSC3, TXLNA, TXLNG, TXNDC11, TXNIP, TXNL4B, UBA2, UBA7, UBE2QL1, UBE2W, UCP3, UGCG, UGDH, UNC119B, UNC13D, UNC50, UNC93B1, UPP1, USF3, USHBP1, USP36, USP40, USP5, USP54, USPL1, UTP3, VAMP1, VAMP3, VASP, VCAM1, VEGFA, VGLL2, VGLL4, VILL, VIPR1, VMA22, VMAC, VMP1, VPS18, VPS35, VPS39, VPS8, VSTM4, VWA1, WARS1, WBP1L, WBP2, WDR48, WDR81, WFS1, WHAMM, WLS, WWC3, WWP2, XPC, XPO1, XYLT2, YARS1, YOD1, YWHAH, YWHAZ, ZBED8L, ZBTB10, ZBTB14, ZBTB21, ZBTB26, ZBTB35, ZBTB38, ZBTB46, ZBTB49, ZC3H6, ZCCHC17, ZCCHC2, ZCCHC8, ZDBF2, ZDHHC1, ZDHHC23, ZFAND5, ZFC3H1, ZFHX2, ZFHX3, ZFP28, ZFP30, ZFP36, ZFP36L1, ZFP36L2, ZFP64, ZIK1, ZKSCAN1, ZKSCAN2, ZKSCAN3, ZMIZ1, ZMYM3, ZMYND8, ZNF169, ZNF180, ZNF189, ZNF20, ZNF207, ZNF211, ZNF251, ZNF263, ZNF264, ZNF266, ZNF273, ZNF326, ZNF331, ZNF334, ZNF354C, ZNF362, ZNF397, ZNF414, ZNF43, ZNF44, ZNF445, ZNF460, ZNF48, ZNF491, ZNF500, ZNF502, ZNF512B, ZNF530, ZNF546, ZNF548, ZNF554, ZNF561, ZNF574, ZNF586, ZNF618, ZNF619, ZNF626, ZNF628, ZNF687, ZNF701, ZNF740, ZNF750, ZNF782, ZNF784, ZNF786, ZNF79, ZNF844, ZSCAN32, ZSWIM6, ZYX

Column: 41467_2025_66625_MOESM4_ESM.xlsx-Fig_1E_DEGs_MICE3h-Unnamed_1
Genes (1409): AAK1, ABCA5, ABCA6, ABCA8, ABCA9, ABCC10, ABHD17B, ABHD2, ABHD4, ABI3, ABLIM3, ABRA, ACE, ACER3, ACKR3, ACSL3, ACTA2, ACTB, ACTG1, ACTN1, ACTN4, ACVRL1, ADAM15, ADAM8, ADAMTS1, ADAMTS4, ADAMTS9, ADCYAP1R1, ADD3, ADGRA2, ADGRG1, ADH1B, ADH1C, ADM, ADRA2B, ADRA2C, ADRB2, AEBP2, AFAP1, AFAP1L2, AFF4, AFTPH, AGAP1, AGAP2, AGK, AGO1, AGO2, AHSA1, AJUBA, AK4, AKAP10, AKAP12, AKAP8L, AKIRIN1, ALG2, ALKBH1, ALPK3, ALPL, ALX3, AMD1, AMOTL2, ANG, ANGPTL2, ANGPTL4, ANKFY1, ANKMY1, ANKRA2, ANKRD1, ANKRD17, ANKRD29, ANKRD34A, ANKRD37, ANKRD52, ANKS6, ANO2, ANXA3, AP1AR, APBB2, APBB3, APCDD1L, APEX1, APLN, APOL4, APOL6, APOLD1, APPBP2, APPL2, AQP3, ARAP1, ARAP2, ARF4, ARHGAP19, ARHGAP23, ARHGAP25, ARHGAP28, ARHGAP31, ARHGAP9, ARHGEF10, ARHGEF17, ARHGEF18, ARHGEF3, ARHGEF40, ARID2, ARID4B, ARID5B, ARL13B, ARL5B, ARMCX1, ARPC5, ARRB1, ARRDC2, ARRDC3, ARSK, ARX, ASB1, ASB7, ATAD2B, ATAT1, ATF3, ATOH8, ATOSA, ATP1B2, ATP1B3, ATP2B4, ATP6V0B, ATP6V1C1, ATXN7L1, AVPI1, AXIN2, B3GALNT1, B3GAT3, B4GALT1, BACH1, BAHCC1, BAZ1A, BCAR3, BCL2L1, BCL3, BCORL1, BHLHE40, BHLHE41, BICRA, BICRAL, BIRC2, BIRC3, BMF, BMP5, BMPR2, BNIP1, BRAF, BRD3, BTG1, BTG2, BTG3, BTN3A1, BTN3A2, BTN3A3, C11orf96, C14orf119, C14orf93, C1QC, C1QTNF3, C1QTNF9, C1orf162, C1orf35, C2CD4B, C2CD4C, C5AR1, C6orf141, C8G, C9orf72, CA4, CAD, CALCRL, CAMK1D, CAMSAP2, CAPN7, CARD10, CARD8, CASKIN2, CASP10, CASP4, CASTOR1, CBARP, CCDC117, CCDC191, CCDC71, CCDC71L, CCDC85A, CCDC88C, CCL2, CCN2, CCNL1, CCNL2, CCNT1, CCRL2, CCSAP, CD14, CD34, CD55, CD58, CD9, CDC42EP1, CDC42EP4, CDC42EP5, CDC42SE1, CDH6, CDK13, CDK14, CDK17, CDK2, CDKN1A, CDR2L, CDYL, CDYL2, CEACAM1, CEBPA, CEBPB, CEBPD, CEBPZ, CEMIP2, CENPC, CES3, CFAP418, CHAC1, CHD1, CHD6, CHD7, CHD8, CHMP1B, CHMP2B, CHORDC1, CHST15, CHSY1, CHSY3, CIART, CIDEB, CIRBP, CISH, CITED2, CKS2, CLCN6, CLDN12, CLDN9, CLDND1, CLEC14A, CLEC2D, CLIC1, CLIC2, CLIC4, CLK3, CMTM3, CNKSR3, CNN1, CNN2, CNN3, CNOT3, CNTRL, COA7, COLEC12, COMMD5, COPS7B, CORO1C, COTL1, CPEB4, CPNE8, CREB3L1, CREB5, CREBRF, CREM, CRISPLD2, CRK, CRY1, CRYBG1, CRYZL1, CSF1, CSF1R, CSF2RB, CSF3R, CSPP1, CSRNP1, CSRP1, CSRP2, CTBP2, CTCF, CTSO, CTTNBP2NL, CUX1, CX3CL1, CX3CR1, CXCL2, CYB561, CYGB, CYREN, CYSTM1, CYTH1, DAB2, DACH1, DACT1, DAG1, DBN1, DBP, DCBLD1, DCLRE1B, DCUN1D3, DDAH2, DDX27, DDX3Y, DDX5, DDX55, DENND10, DENND2C, DENND6A, DEPP1, DGCR2, DGKE, DHX15, DIPK1B, DIXDC1, DLL4, DNAJA1, DNAJB4, DNAJB9, DNAJC27, DNAJC3, DNAJC5, DNHD1, DOC2B, DOCK9, DOLPP1, DORIP1, DPH7, DSG2, DTNBP1, DUSP10, DUSP16, DUSP2, DUSP5, DUSP8, DVL2, DYNLL1, DYRK1A, DYRK2, DYRK3, E2F3, EBF1, EBF2, EBF3, EDNRB, EFCC1, EFHD2, EFNB1, EFNB2, EFS, EGR1, EGR3, EHMT2, EIF2AK3, EIF4A3, EIF4E, EIF5, ELF4, ELFN1, ELL2, ELOVL5, EML4, EMP1, ENG, ENPP2, EPB41L1, EPB41L4A, EPC1, EPHA3, EPHB4, EPSTI1, ERCC3, ERFE, ERMAP, ERMARD, ERRFI1, ESAM, ESCO1, ESF1, ESR1, ESYT2, ETS2, EVA1C, EVC, EXD2, EXOSC10, EXOSC3, EXT1, EZH2, FAABTP, FAM107B, FAM110B, FAM111A, FAM124B, FAM13C, FAM181A, FAM193B, FAM241A, FAM43A, FAM8A1, FAXDC2, FBXL20, FBXO34, FBXO38, FBXO42, FBXO9, FBXW8, FCGR3B, FCN1, FCN3, FEM1C, FERMT2, FES, FGD5, FGF1, FGR, FHL2, FIGN, FKBP5, FKBP7, FKBP9, FLCN, FLNA, FLNB, FLT1, FMO2, FOS, FOSL2, FOXO1, FOXS1, FPR1, FSTL3, FUBP1, FZD5, G3BP2, GAB1, GABARAPL1, GABPB2, GABRE, GADD45A, GADD45B, GALNT15, GARRE1, GAS2, GASK1B, GATAD2A, GBP4, GCH1, GEM, GEN1, GFPT2, GIMAP5, GJA1, GJA5, GJC1, GLA, GLCCI1, GLIS2, GLUL, GNA13, GNB1L, GNG11, GNPDA1, GNRH1, GOLGA1, GOLGA7, GOLPH3, GPAT3, GPAT4, GPER1, GPR107, GPR137C, GPR179, GPR4, GPRIN3, GPSM1, GPX7, GPX8, GSDME, GTF2B, GTF2H1, GTF2H2C, GTF2IRD1, GTPBP1, GUCY1A1, GZF1, H6PD, HAPLN3, HAPSTR1, HCFC1, HCK, HDAC7, HDAC9, HEATR6, HECTD2, HECW2, HELZ2, HES4, HEY1, HEY2, HIC2, HID1, HIF1A, HIF3A, HIVEP1, HK2, HLA-DMB, HLCS, HMCN1, HMG20A, HMGCLL1, HMOX1, HNRNPA3, HNRNPH1, HNRNPH3, HNRNPU, HOGA1, HOMER1, HOXC6, HPS3, HPS4, HPS6, HRH1, HSD11B2, HSD17B11, HSD17B7, HSP90AA1, HSPA1A, HSPA1B, HSPBAP1, HSPD1, HSPE1, HSPH1, HYAL2, HYCC2, ICAM1, IDI1, IER2, IER3, IER5L, IFI16, IFI44, IFI44L, IFITM2, IFITM3, IFNLR1, IFRD1, IL15RA, IL16, IL17RD, IL1R1, IL3RA, IL4R, IL6R, INPP5D, INSIG1, INTS14, INTS6, IQCC, IQCJ-SCHIP1, IQSEC3, IRF1, IRF2BP2, IRF2BPL, IRS2, ISG20, ISM1, IST1, ITGA5, ITGAX, ITGB3, ITGB4, ITPRIP, JAK3, JARID2, JCAD, JMJD1C, JMJD6, JMY, JOSD1, JRKL, JUNB, KBTBD8, KCNA2, KCNA5, KCNJ11, KCNMB4, KCNQ4, KCTD11, KCTD15, KCTD20, KDM3B, KDM4A, KDM8, KDR, KHDC4, KIAA0040, KIF21A, KIFC3, KIT, KITLG, KLF10, KLF11, KLF15, KLF3, KLF4, KLF6, KLF9, KLHL15, KLHL17, KLHL21, KLHL26, KLHL3, KLHL36, KPNA2, L3MBTL1, LAMA3, LAMA5, LARP1B, LARP4, LATS2, LBX1, LCN10, LCP2, LDLR, LEMD3, LEPROT, LHFPL6, LHX6, LILRB3, LIMD2, LIMK2, LINGO4, LIPT2, LITAF, LLGL2, LMAN2L, LMNB1, LNX1, LOC102724428, LONRF3, LOXL1, LPAR1, LPIN3, LRIF1, LRP1, LRP2BP, LRRC17, LRRC32, LRRC45, LRRC52, LRRC58, LRRC8A, LRRN2, LTBP1, LURAP1L, LUZP1, LXN, LYSET, LYZ, MAFF, MAFK, MALL, MAMDC2, MAML2, MAN1A2, MAN2A1, MANBA, MAP3K14, MAP3K2, MAP3K6, MAP4K3, MAPK3, MAPKBP1, MARCHF8, MARCKS, MARCKSL1, MARF1, MARVELD1, MASP2, MAT2A, MAX, MBD6, MCAM, MCL1, MDN1, MED17, MED23, MED26, MED28, MEDAG, MEOX1, MEOX2, METRNL, MFNG, MFSD6, MGAT4A, MICAL2, MIEF1, MIER2, MINK1, MKLN1, MKNK2, MKRN2, MLKL, MMD, MMP25, MMP28, MMRN2, MNDA, MNT, MPLKIP, MPZL2, MRC1, MRI1, MRPL50, MRTFB, MSN, MSX1, MT1A, MT1M, MT1X, MT2A, MTA2, MTCH1, MTHFSD, MTMR4, MTRFR, MTSS1, MVB12A, MXD1, MXD4, MYADM, MYC, MYD88, MYF6, MYH10, MYH9, MYO10, MYO1E, MYO1F, MYO5C, MYO9B, MYOG, NABP1, NAP1L5, NBPF12, NCAPD2, NCF1, NCF2, NCK1, NCOA3, NDEL1, NDRG1, NDST1, NECTIN2, NET1, NEU1, NFAT5, NFATC2, NFE2L2, NFIL3, NFKBIA, NFKBIE, NFKBIZ, NFYA, NGDN, NGFR, NIPBL, NKG7, NLK, NLRP1, NNAT, NOCT, NOS2, NOS3, NOTCH3, NOVA1, NPAT, NPR1, NPTX2, NR1D1, NR4A1, NR4A2, NR4A3, NRDE2, NRIP1, NRIP2, NRN1, NSUN3, NUAK2, NUFIP2, NXPH3, OAF, ODF2, OGT, OLFML1, ORAI2, ORC2, OSGIN1, OTULIN, P2RX4, P3H1, P4HA2, PAPOLA, PAQR7, PATL1, PAWR, PAX7, PCDH18, PCDH19, PCNT, PCYOX1L, PDE10A, PDE1A, PDE4B, PDE4D, PDE7A, PDE7B, PDE8A, PDE9A, PDGFA, PDGFRB, PDK4, PDLIM4, PDP1, PDPN, PDZD8, PEAR1, PEDS1, PEF1, PELI1, PER3, PFKFB2, PFKFB3, PGBD2, PGM2, PGS1, PHC2, PHF12, PHF13, PHLDA1, PICALM, PIK3C2B, PIK3R2, PIK3R3, PIM1, PIM3, PINX1, PIP4P1, PIP5K1C, PITPNA, PITPNB, PITPNC1, PKD1L1, PKN3, PLAGL2, PLAU, PLAUR, PLCL2, PLD2, PLEKHA1, PLEKHB2, PLEKHF2, PLEKHG1, PLEKHG2, PLEKHH3, PLEKHM3, PLEKHO2, PLLP, PLSCR1, PLXNA2, PLXNC1, PLXND1, PMP22, PMS2, PNP, PNRC1, POC5, PODXL, POLR1C, POLR2A, POR, PPARGC1A, PPL, PPM1D, PPM1H, PPP1R12C, PPP1R13B, PPP1R13L, PPP1R14A, PPP1R15A, PPP1R16B, PPP1R27, PPP1R3C, PPP1R3D, PPP1R3E, PPP2R1B, PPP2R5A, PPP4R2, PRAG1, PRDM1, PRDM11, PRDM2, PREX2, PRKAG2, PRKCE, PRMT2IP, PRMT6, PROB1, PRPF3, PRPF38B, PRR12, PRRG3, PTCH2, PTGDR2, PTGER4, PTGIR, PTMA, PTPN12, PTPN14, PTPRA, PTPRD, PTPRE, PTPRJ, PTPRN2, PTTG1IP, PUS3, PWWP2B, PXDC1, PYCR1, PYGO1, QRICH1, QRICH2, RAB20, RAB28, RAB31, RAB3D, RAB9A, RAMP3, RANBP2, RAP1B, RAPGEF3, RAPGEF5, RARA, RASGEF1B, RASIP1, RASSF5, RASSF9, RBBP4, RBBP6, RBM12, RBM12B, RBM23, RBM33, RBM39, RBM4, RBPMS, RBSN, RCAN1, RCC2, RECK, REEP2, REL, RELL1, RELT, REM1, RERE, RERG, RFC5, RFK, RFX2, RFX7, RGL1, RGS16, RGS2, RHBDF2, RHEB, RHOB, RHOC, RIC1, RINL, RIT1, RLF, RLIM, RNASE1, RND3, RNF103, RNF114, RNF122, RNF144A, RNF19A, RNF213, RNMT, RNPEP, ROCK1, RRAGC, RRS1, RTN4RL2, RTTN, RUNX1T1, RUSF1, RYBP, S100A8, S100A9, S100PBP, S1PR1, S1PR3, SALL2, SAP30BP, SASH1, SAT1, SBNO2, SCML1, SCRN1, SDC4, SDCBP, SEC14L1, SEC24A, SEC61B, SECTM1, SELL, SEMA3F, SEMA3G, SEMA5A, SEMA6A, SEMA6B, SEMA6D, SEMA7A, SEPHS2, SEPSECS, SERPINA1, SERPINB1, SERPINB8, SERPINB9, SERPINF2, SERPINH1, SERTAD1, SERTAD3, SETD1B, SETDB1, SETDB2, SF3A3, SFPQ, SFXN5, SGK1, SGK3, SGPL1, SH2B3, SH3BGRL2, SH3BP2, SH3BP5L, SH3TC1, SH3TC2, SHE, SHF, SIAH1, SIAH2, SIK1, SIK2, SIMC1, SINHCAF, SIPA1L3, SIRT1, SLC11A1, SLC11A2, SLC12A2, SLC16A6, SLC18B1, SLC19A2, SLC1A1, SLC1A5, SLC1A7, SLC20A1, SLC20A2, SLC22A5, SLC23A2, SLC25A18, SLC25A22, SLC25A33, SLC2A10, SLC2A3, SLC30A1, SLC35B4, SLC38A1, SLC38A4, SLC39A14, SLC46A1, SLC4A5, SLC61A1, SLC66A2, SLC6A1, SLC6A8, SLC6A9, SLC71A1, SLC7A5, SLC7A8, SLC9A8, SLC9A9, SLC9B2, SLCO2A1, SLCO2B1, SLCO4A1, SLFN11, SLX4IP, SMAD3, SMAD6, SMAGP, SMARCAL1, SMARCC2, SMARCD1, SMARCD2, SMG1, SMIM10L2A, SMIM10L2B, SMIM14, SMNDC1, SMO, SMPDL3A, SMURF2, SMYD4, SNAI2, SNAP23, SNN, SNX16, SNX29, SOCS1, SOCS3, SOCS5, SOCS7, SOX4, SP2, SPART, SPEGNB, SPEN, SPHK1, SPNS2, SPSB1, SPSB2, SPTAN1, SPTSSA, SRCAP, SRGAP2B, SRGAP2C, SRGN, SRSF1, SRSF10, SRSF3, SRSF7, SSH2, ST3GAL1, ST3GAL5, ST6GAL1, ST6GALNAC3, ST8SIA4, STAC, STARD4, STARD9, STC1, STC2, STEAP4, STIMATE, STIP1, STK35, STK38L, STOM, STUM, STX11, STX12, STXBP1, STXBP6, SULT1C4, SUSD6, SYDE1, SYNJ2, SYNPO2L, SYT15B, TAF8, TAGLN, TAGLN2, TANGO2, TAOK2, TAP1, TARBP1, TBC1D2B, TBC1D9, TBX2, TBX3, TCEAL9, TCF15, TCF4, TCIM, TEAD3, TEF, TEK, TES, TESK2, TFAP4, TGFB1, TGFB1I1, TGIF1, THAP5, THBD, THBS1, THRB, TINAGL1, TIPE1, TIRAP, TLCD3A, TLE3, TLR4, TLR5, TLR9, TM4SF1, TMC6, TMEM100, TMEM121B, TMEM131L, TMEM140, TMEM14A, TMEM164, TMEM165, TMEM204, TMEM209, TMEM254, TMEM33, TMEM98, TNFAIP1, TNFAIP3, TNFRSF10A, TNFRSF10B, TNFRSF10D, TNFRSF14, TNFRSF1B, TNFRSF21, TNFRSF4, TNFSF10, TNRC18, TNRC6B, TOP1, TOR3A, TP53INP1, TP53INP2, TPM4, TPP1, TRAF2, TRANK1, TRERF1, TRIB1, TRIL, TRIM2, TRIM56, TRIM63, TRIP6, TRMT5, TSC22D1, TSC22D2, TTPAL, TTYH3, TUBA1A, TUBB6, TUSC3, TXLNA, TXLNG, TXNDC11, TXNIP, TXNL4B, UBA2, UBA7, UBE2QL1, UBE2W, UCP3, UGCG, UGDH, UNC119B, UNC13D, UNC50, UNC93B1, UPP1, USF3, USHBP1, USP36, USP40, USP5, USP54, USPL1, UTP3, VAMP1, VAMP3, VASP, VCAM1, VEGFA, VGLL2, VGLL4, VILL, VIPR1, VMA22, VMAC, VMP1, VPS18, VPS35, VPS39, VPS8, VSTM4, VWA1, WARS1, WBP1L, WBP2, WDR48, WDR81, WFS1, WHAMM, WLS, WWC3, WWP2, XPC, XPO1, XYLT2, YARS1, YOD1, YWHAH, YWHAZ, ZBED8L, ZBTB10, ZBTB14, ZBTB21, ZBTB26, ZBTB35, ZBTB38, ZBTB46, ZBTB49, ZC3H6, ZCCHC17, ZCCHC2, ZCCHC8, ZDBF2, ZDHHC1, ZDHHC23, ZFAND5, ZFC3H1, ZFHX2, ZFHX3, ZFP28, ZFP30, ZFP36, ZFP36L1, ZFP36L2, ZFP64, ZIK1, ZKSCAN1, ZKSCAN2, ZKSCAN3, ZMIZ1, ZMYM3, ZMYND8, ZNF169, ZNF180, ZNF189, ZNF20, ZNF207, ZNF211, ZNF251, ZNF263, ZNF264, ZNF266, ZNF273, ZNF326, ZNF331, ZNF334, ZNF354C, ZNF362, ZNF397, ZNF414, ZNF43, ZNF44, ZNF445, ZNF460, ZNF48, ZNF491, ZNF500, ZNF502, ZNF512B, ZNF530, ZNF546, ZNF548, ZNF554, ZNF561, ZNF574, ZNF586, ZNF618, ZNF619, ZNF626, ZNF628, ZNF687, ZNF701, ZNF740, ZNF750, ZNF782, ZNF784, ZNF786, ZNF79, ZNF844, ZSCAN32, ZSWIM6, ZYX
